Paper: PMC11106976
Source: Rummagene, which extracts columns of genes from supplementary tables. Genes are given as human symbols even where the study used another organism, and not in the table's order.

Column: 13059_2024_3278_MOESM2_ESM.xlsx-Sheet1-Genes_differentially_expressed_following_DRB_or_a-Amanitin_treatment
Genes (412): ZNF304 ZNF786 MAP3K14 FOS ZNF627 KLF4 ZNF394 C1orf74 ZNF557 MXD1 ZNF595 ZNF844 SIX1 MED9 ZNF772 ZNF398 ANKRD49 PAX9 SIAH1 ZNF432 GRPEL2 ZBTB3 ZNF419 DUSP10 ZNF670 SNIP1 ZKSCAN2 KCNE4 SALL1 TGIF1 MCL1 SERTAD1 ZNF681 CBLL1 USP27X ZNF597 TSC22D2 HOXC11 ZNF614 ZNF93 OTUD1 PRDM1 PGBD2 OSR2 ZNF737 ZNF675 PDE4B MSL2 EGR1 RBM15 FOXC2 SOCS1 PHLDA1 ZNF34 LIPT1 ZNF317 ZNF486 EIF1AD FEM1C ZNF442 ZNF555 ZNF658 ZNF443 KBTBD8 KTI12 HYLS1 FBXO5 ZNF92 ZNF230 DUSP4 KRTCAP2 GCNT4 SESN2 GPATCH3 ZNF543 ZNF613 ZNF14 ZKSCAN4 NFKBIA MAP10 SNAI2 ZSWIM3 ZNF329 ZNF253 ZNF829 CDKN1B TCEANC IFT70B HES1 DEPP1 NEDD9 ZNF322 TIGD1 CSRNP1 ZNF473 KLF6 ZNF730 GAS1 GEM ZNF552 ZNF669 ZBTB5 TCIM ZNF417 LSM11 ZNF792 FOXC1 ZNF214 ABL2 KLF3 ZNF138 CEBPD PLD6 IQCC EIF4A1 ZNF773 RNF122 PER1 ZCCHC3 ZNF350 BRPF1 ZNF8 ZNF703 ZNF816 KBTBD7 ID2 ZNF107 ZNF680 ZXDA BCL10 HBEGF DUSP1 ID3 ZNF273 ZNF175 FOSB ZNF425 ZBTB43 ZNF724 ZNF416 CCNL1 YOD1 PELI2 DDIT4 NOCT NFKBIZ JUN BRF2 PPP1R3D ZNF808 ZFP36L2 PTGS2 ZNF43 ZNF551 TNFAIP3 RND3 ZIK1 ZNF112 ZNF624 CDC42EP2 ZNF830 NUAK2 ZNF567 ZNF225 MAB21L1 ZNF132 ZNF431 ZBED8L PLK2 PDIK1L PPP1R3B PPP1R10 KLHL28 ZNF799 TIGD6 ZNF764 KLF11 MIDN EID2B CDK5R1 TP53INP1 RHOB EGR3 DDX28 SMAD7 ZNF124 HLX CISH C8orf48 BBC3 GADD45A KCTD21 ZNF180 SLC25A25 LCMT2 WDR5B ZNF813 TBX3 RAB33B SERTAD3 TSC22D3 IER5 ZBTB24 ZNF281 CITED2 RGS2 SPRY2 RBM48 DUSP6 ZNF776 IL6 CSKMT RPS6KL1 RNF227 ZNF805 ZNF195 PHF13 PPP1R3C ZNF646 NPAS4 ZNF684 RPL36A PPRC1 PLK3 ZNF222 EPC1 IER3 ETV3 ZNF217 ZBTB49 ZNF2 ZBTB6 DLX2 WDCP ZNF57 WEE1 ZNF430 PNRC1 BTG2 ZFP36 ZNF701 EXOC8 SOX9 ZNF17 CEBPB TFAP2C ZNF3 RGS3 ZNF408 KLF2 MOCS3 LRATD2 ZNF19 ZNF461 ZBTB39 MATR3 DAPK1 CXCL1 DDIT3 ZNF267 ZNF383 ZNF254 MYLIP AMOTL2 ZNF765 ARL4D ZNF530 FIGN TRIM13 BBS12 ZNF606 FUT4 ADRB2 ZNHIT2 BHLHE40 ZNF280C ARRDC3 ZNF628 ZNF256 PNRC2 KLHL11 RPUSD2 SNAI1 PPP1R15B ZNF264 ZNF823 TBCC MAP3K8 ZNF649 MARS2 VCPIP1 HIC1 ZFP36L1 PPP1R15A ZNF548 IER5L IRF2BP2 CIART MED26 TIPARP PDE4D ZNF12 ZNF526 ZSCAN22 ZNF441 ZNF547 JUNB PRMT2IP AEN PLAGL2 ID1 ZNF778 ZNF484 CCN1 TRAF6 PIM1 ZNF324 NR1D1 ZSCAN12 HMGA2 ZFP37 ZXDB KLF10 ZNF550 METTL18 GDNF SPRY4 ZNF503 FAM43A SHLD3 CHAC1 SOCS3 ZNF678 ZNF766 IER2 RBAK ZNF319 CDKN2AIP KLF5 TSSK6 TRIB1 CEP85L PARS2 ATF3 ING1 ZNF181 ZNF574 ZC3H10 ARID5B TIGD2 PTGER4 ZNF836 IRF1 HASPIN ZFP82 ZNF671 ZNF200 MED17 ZNF184 ZNF100 ZNF791 PLEKHF2 ZSWIM1 ZKSCAN8 DUSP5 NFKBID ZNF626 ZNF134 IRF2BPL EGR2 ZNF850 ZNF136 GPR3 GADD45B COX19 LPAR6 NFIL3 ZC3H12A ZNF324B ZNF581 ZNF845 PLEKHF1 FRAT2 KLF7 CCDC71L ADM TOPORS EDN1 TENT5A BCL6 FOXQ1 ZNF699 MIER3 ZNF549 IRX5 NR4A2 MEX3B PIM3 ZBTB34 PCF11 ZNF16 ZNF250 HIC2 ZNF888 ZNF689 SPATA2 CHAMP1 MIS12 ZNF708 OSR1 SGK1 MYC

Column: 13059_2024_3278_MOESM2_ESM.xlsx-Sheet1-Unnamed_3
Genes (420): ZNF786 ZC3H10 ZNF19 METTL18 NFKBIA DDIT4 ZBTB24 EDN1 CXCL1 ZNF17 ZNF518B MCL1 RGS2 ZNF70 BBC3 SPRY2 TBCC ZNF626 ZNF195 ZNF264 KLF3 CHAC1 IER3 MARS2 TSC22D3 MAB21L1 ZNF490 ZNF112 BACH1 NR1D1 ZBTB1 IRF1 ZNF93 ZNF431 PARS2 ID2 LRIG2 ACVR2B IER5L ZBTB43 GEM ZNF791 TIGD2 CITED2 ZNF776 ZNF319 ZNF324 CCNJ LRATD2 PLEKHF2 ZNF486 ZNF697 PDP1 ZSWIM1 ZNF773 RHOB GADD45B SGK1 MAP3K8 TCEANC AEN HAS2 ZNF669 PRMT2IP ID1 BBS12 KLF6 PLEKHF1 ZNF764 ZNF616 ZNF256 ZNF121 ZNF615 ZNF552 KCTD21 ZNF419 CEBPD DDX28 ZNF624 MXD1 IER2 ZXDB ZNF765 ZNF250 ZKSCAN8 GPR75 PRICKLE1 ZNF57 SIAH1 ZNF443 PLAGL2 PPP1R3B TRIB1 KTI12 RPP38 ZNF614 ZNF829 ZNF671 WEE1 ZNF543 GCNA ZNF202 FOXQ1 ZNF628 RBM15 ZNF681 GDNF ZNF658 LSM11 PLD6 JUNB ZNF799 ZBED5 PER1 ZNF597 ZNF557 ZNF473 TIPARP PIM3 ZNF850 ZNF526 ZNF14 ZNF8 SLC25A25 NFKBID PCF11 ZBTB49 GCNT4 ING1 ZNF816 PRDM1 EGR2 ZNF701 ZNF350 SOX9 TSC22D2 SPRY4 ZNF529 ZNF503 TP53INP1 SHLD3 ARID5B FEM1C ZNF225 ARL4D FIGN KLHL11 ZNF844 ZNF12 KBTBD7 KLF10 ATXN7 ZNF627 PPP1R3C PGBD2 PLK2 IRF9 DLL4 FEM1B NFIL3 PHF13 CDKN1B ZNF606 ADM CDK5R1 IRF2BP2 ZNF214 KLF2 ZNF888 MEX3B FOXC2 ZNF92 MTERF1 RND3 SPATA2 NFKBIZ NEDD9 ZFP82 ZNF383 ZBED8L ZIK1 IRX5 DUSP10 CDC42EP2 ZNF675 ARRDC3 ZNF398 ZNF181 ZNF680 AMOTL2 ZFP37 PNRC2 ZNF594 VCPIP1 KLF4 SNAI2 ZNF581 WDR5B ZNF3 DUSP1 ZNF547 BRPF1 ZNF329 KLF7 FGD4 ZNF432 ZNF442 BRF2 SOCS3 NOCT ZNF565 ZNF267 ZNF484 HOXC11 KLHL28 ZNF322 ZNF778 TGIF1 PTGER4 KLF11 EIF4A1 ZNF703 CBLL1 SMAD7 MED9 ZNF678 CXCL2 ZBTB5 ZNF222 CCN1 ZNF792 CSRNP1 ZNF646 PPP1R15A NR4A1 ZNF304 ZKSCAN2 ZNF530 IL6 FOSB ZFP36 PDE4D ZNF184 PLK3 ZNF772 USP42 ZNF567 SIX4 KLF5 CCNL1 TBX3 ZBTB6 EPC1 SERTAD3 RBAK ZNF200 TSSK6 ZCCHC3 ZNF813 ZNF583 RPUSD2 ZNF430 DYRK2 ZNF134 LPAR6 EGR1 ZNF417 ZBTB39 ZNF254 RGS3 NUFIP2 FASTKD5 SERTAD1 MSL2 HLX TENT5A ZNF281 YOD1 MOCS3 CEP85L ZXDA TFAP2C GRPEL2 C8orf48 HES1 PHLDA1 ZNF836 ZNF136 ZBTB3 COX19 EXOC8 ZNF407 BCL6 DUSP6 ZNF790 TNFAIP3 FOS ZNF766 PLCXD2 SESN2 C2orf69 ZNF416 ZNF91 ZNF527 TRIM13 ZSWIM3 DLX2 ZNF830 ZNF724 FILIP1L ATF3 ZNF426 AXIN2 DUSP5 KRTCAP2 ADRB2 ZNF548 SOCS1 HMGA2 ETV3 MIER3 FOXC1 RPL36A ZSCAN9 TIGD6 ZNF141 ZNF217 ZBTB26 TICRR ZNF175 ZNF649 CDKN2AIP ZNF613 ID3 ANKRD49 C1orf74 SNIP1 WDCP ZNF574 MIDN IER5 HYCC2 ZBTB34 ZNF420 PPP1R15B ZNF708 FBXO5 PNRC1 MED26 ZNF2 PGBD4 ZSCAN25 ZC3H12A ZNF805 ZNF689 MAP10 ZNF230 ZNF549 ZNF845 ZNF441 ARL5B USP27X NUAK2 ZNF79 ZNF585A ZNF107 FRAT2 MYC EGR3 ZNF273 ZNF292 PPP1R10 ZSCAN22 ZBTB21 HYLS1 ZNF408 ZFP36L2 ZNF670 DDIT3 ZNF684 ABL2 TRAF6 PPRC1 ZNF180 ZNF324B ZNF461 RBM48 ILK KBTBD8 ZNF555 ZNF699 NPAS4 ZSCAN12 JUN HASPIN ZNF551 ZNF253 ZNF189 PDE4B ZNF394 TCIM ZNF132 MAP3K14 MYLIP ZNF595 ZNF16 PIM1 ZKSCAN4 ZNF550 ZFP36L1 LCMT2 OTUD1 PPP1R3D ZNF737 BTG2 ZNF34 BHLHE40 ZNF823 PDIK1L ZFP62

Column: 13059_2024_3278_MOESM2_ESM.xlsx-Sheet1-Unnamed_7
Genes (32): KRT6A S100A14 TINAGL1 TACSTD2 IL1RN LCN2 NCCRP1 KLK7 KRT17 S100A9 SPINT1 FOS KRT19 ZNF610 KRT14 IRF6 PKP1 LGALS9 SDK2 TNS4 FXYD3 SLC6A14 SERPINB5 S100A8 DSC2 KRT5 CDH3 AQP3 FOSB SLPI PI3 KRT4
